Paper: PMC13667562
Gene lists read by software from the paper's tables and supplementary files (Rummagene). Names were converted to human gene symbols, whatever the organism studied; row order is not kept.

Column: v1.xml-Table_2-Clip
Genes (11): PLEKHM1 C9 C12orf57 C6 C2 ENPP3 C3 CENPX UBA7 USE1 CD80
